Gene lists read by software from the paper's tables and supplementary files (Rummagene). Names were converted to human gene symbols, whatever the organism studied; row order is not kept.

Genes (27): GAPDH, PFKP, TYMS, METAP1, HSD3B7, PLOD2, PLOD1, LPIN3, TRIB3, GALNT14, POMGNT2, GALNT7, MAN1A2, S100A10, AK3, HYI, RPS15, PGK1, ENO2, ITPKB, RIMKLA, GUCY1A1, ENPP3, PLIN2, NNMT, GMPPA, SPTLC2
Column: 12885_2023_Article_10740.nxml--Gene_ID
Caption: CtGene–CtGAPDH. Gene primers are obtained from TSINGKE Biological Technology (Beijing) and listed in Table **6**  List of primers for qRT-PCRPFKPForwardReverseHYIPLIN2RIMKLAGALNT14PLOD2TRIB3ENO2GAPDH

Genes (12): GALNT7, RIMKLA, PLIN2, TRIB3, ENO2, ITPKB, METAP1, GMPPA, PFKP, HYI, PLOD2, GALNT14
Column: 12885_2023_Article_10740.nxml--Symbol
Caption: CtGene–CtGAPDH. Gene primers are obtained from TSINGKE Biological Technology (Beijing) and listed in Table **6**  List of primers for qRT-PCRPFKPForwardReverseHYIPLIN2RIMKLAGALNT14PLOD2TRIB3ENO2GAPDH

Genes (9): PLOD2, HYI, TRIB3, GAPDH, GALNT14, ENO2, PLIN2, PFKP, RIMKLA
Column: 12885_2023_Article_10740.nxml--Primer
Caption: CtGene–CtGAPDH. Gene primers are obtained from TSINGKE Biological Technology (Beijing) and listed in Table **6**  List of primers for qRT-PCRPFKPForwardReverseHYIPLIN2RIMKLAGALNT14PLOD2TRIB3ENO2GAPDH

Paper: PMC10035225
